Paper: PMC11259827
Source: Rummagene, which extracts columns of genes from supplementary tables. Genes are given as human symbols even where the study used another organism, and not in the table's order.

Column: mmc8.xlsx-Sheet1-Biomaker
Genes (32): AHR ARG1 BCL6 CCR10 CCR3 CCR8 CD19 CD1C CD38 CD40 CD7 CD80 CD8A CD8B CXCR5 FOXP3 GATA3 ICOS IL12RB2 IL17A IRF4 IRF5 KIR3DL1 PDCD1LG2 STAT1 STAT3 STAT4 STAT5A STAT6 TGFBR2 TLR7 XCL1

Column: mmc9.xlsx-Sheet1-Gene_symbol
Genes (10): DLG4 DLGAP1 GRM1 GRM5 HOMER1 HOMER2 IKBKB ITPR1 SHANK1 SHANK2
